Paper: PMC5564418
Source: Rummagene, which extracts columns of genes from supplementary tables. Genes are given as human symbols even where the study used another organism, and not in the table's order.

Column: v1.xml-TABLE_I-Gene
Genes (14): ADGRG7 ATAD5 BLTP2 CANT1 CASR EVI2B FBXW10 GPRC5C OC90 PLXND1 SSH2 TBC1D28 TOP3A VMA12
